Paper: PMC6394071
Source: Rummagene, which extracts columns of genes from supplementary tables. Genes are given as human symbols even where the study used another organism, and not in the table's order.

Column: 12864_2019_5553_MOESM4_ESM.csv--GeneSymbol
Caption: DNA methylation was measured using Illumina Infinium Methylation **4**  Table S2. Significantly differentially methylated regions between intestinal mucosa and saliva. (CSV 17 kb)
Genes (258): ABCG1, ADAM8, ADAP1, ADCY7, ADISSP, ADORA3, AFF1, AGAP3, AGPAT3, AHR, AKAP1, AKAP13, ALKAL2, ANG, ANKDD1A, ANKRD44, AOAH, APBB2, ARHGAP25, ARHGAP44, ARHGDIB, ARHGEF10, ARID5B, ARK2C, ARMC9, ARPC1B, ATP10A, ATP9A, ATXN1, AXIN2, B4GALNT4, BCL11A, BPIFC, C1orf162, CALR, CAPN8, CARD11, CCDC88C, CD244, CD28, CD34, CEP135, CHLSN, CLCN7, CLHC1, COL23A1, COTL1, CSTA, CUX1, CXCR4, CYGB, CYS1, DAD1, DAPP1, DEDD2, DEGS1, DGKZ, DHRS9, DLG5, DUSP4, EBF3, ECE1, EIF4E3, ELL, EPHB3, ERICH1, ERLIN1, ERN2, ESM1, ETV6, F2RL2, FAXDC2, FBRSL1, FBXL18, FOXK1, FOXO1, GALNS, GASK1A, GATA4, GBA3, GDF10, GPR21, GPR68, GRAMD1B, GRK2, GRXCR2, GUCY2C, HDAC4, HMCES, HNRNPA2B1, HORMAD2, HPGDS, HS1BP3, HSPA1A, HTRA1, HTRA4, IFFO2, IGF2BP3, IL31RA, IL32, IL6R, INPP5D, INTS1, IPCEF1, IPO9, IRAG1, IRF5, IRS2, ITGA5, ITPKA, ITPR1, ITPRIP, JAKMIP1, JARID2, KANK1, KCNJ5, KCTD10, KIAA0513, KIF21B, KIF26B, KLF2, KLHDC7B, KLHL21, KRTAP5-1, LDLRAD4, LFNG, LINGO3, LMNTD1, LMO2, LMTK1, LRRFIP1, LSM3, LSP1, LTBP1, LTC4S, LYN, LYSET, MAEA, MAFB, MAP3K5, MAP7, MBNL2, MEIS1, METTL22, MFHAS1, MGMT, MOB3A, MS4A3, MSI2, MYB, MYH9, MYL10, NBEAL2, NCOR2, NDE1, NDST1, NIT1, NLRC4, NLRP1, NMNAT1, NR1I2, NRROS, ONECUT1, P4HB, PARVG, PCDHGC5, PCNX2, PDGFRB, PKD1, PLEKHH3, POLE, POR, PPFIA1, PRAM1, PRDM11, PRKAG2, PRSS1, PRSS16, PSD2, PSTPIP1, PTPRC, PTPRE, QTGAL, RAB44, RAI1, RAP1GAP2, RASA3, RASAL2, RCN3, RCVRN, RGS6, RNASE3, ROPN1L, RPH3AL, RPS6KA2, RREB1, S100A8, SBNO2, SERPINB2, SERTAD2, SEZ6L2, SH3BP5, SH3GL1, SHANK2, SHTN1, SLC17A9, SLC20A2, SLC2A5, SLC36A3, SLC43A2, SLC45A1, SLC51A, SLC8A1, SLCO3A1, SMCO2, SORBS2, SPATA31G1, SPDYC, SPRED1, SSBP4, STK24, STK33, STK35, SVIL, SYNE2, TACC1, TBX3, TECR, TFDP1, TFEC, TLCD3A, TLR6, TNFAIP8, TOP1MT, TP53BP2, TRIM36, UACA, UBE3C, UNC5B, USP29, VOPP1, VXN, WASF2, WDR43, ZBED11, ZBTB16, ZBTB17, ZDHHC14, ZFAND2B, ZFP36L1, ZMIZ1, ZNF154, ZNF217, ZNF311, ZNF516, ZNF704, ZNF808, ZSCAN1
